Source: Rummagene, which extracts columns of genes from supplementary tables. Genes are given as human symbols even where the study used another organism, and not in the table's order.

Genes (11): F11, F10, F8, F3, F5, F12, F9, F2, ATP5PF, OCA2, F7
Column: 41598_2025_Article_12307.nxml-Table_13-Function

Paper: PMC12290077
